Paper: PMC5357688
Source: Rummagene, which extracts columns of genes from supplementary tables. Genes are given as human symbols even where the study used another organism, and not in the table's order.

Column: mmc1.xlsx-Mutation_Frequencies-Ovarian_Clear_Cell_Carcinomas_-_Alteration_Frequencies
Caption: Supplementary Table 1
Genes (142): RET, RAF1, FGF6, FGF3, MSH6, NFE2L2, GRIN2A, KDM5C, MTOR, ATRX, MUTYH, NOTCH4, PIK3CA, MED12, EGFR, FGFR1, GATA3, TSC1, LRP1B, KAT6A, AR, NSD1, FGFR2, LYN, RNF43, BACH1, PIK3C2B, SPOP, ARID1A, KRAS, CDK12, BLM, SOX9, RAD50, ERBB2, BCL2L1, ARFRP1, ERBB3, CCNE1, ACVR1B, FAT1, CDKN1B, PIK3R1, APCDD1, SMARCA4, CASP8, STAG2, SETD2, CCND1, CRKL, PALB2, ZNF217, FBXW7, CEBPA, FANCA, AKT2, MCL1, SMARCB1, FGFR3, IRF2, PTEN, MAP3K1, ALK, FAT3, TERT, MSH2, NOTCH3, TP53, KEAP1, NCOR1, PTCH2, CDH1, CDK4, KDM5A, PBRM1, HNF1A, RICTOR, PPP2R1A, PRKCI, KDM6A, FGF4, TP53BP1, CARD11, SRC, ATR, CDKN2B, CDKN2A, BRIP1, TGFBR2, NF1, FGF19, MDM4, TENT5C, CDK8, MET, CHD4, MYCN, EMSY, TRRAP, PRSS1, BRCA2, AKT3, CREBBP, RANBP2, SOX2, KLHL6, AURKA, NOTCH1, PTCH1, CDC73, MYC, AXL, STK11, TOP1, BCORL1, ESR1, FANCC, FGF10, MDM2, EPHA3, RUNX1T1, GATA1, CTNNB1, RB1, AKT1, TBX3, DNMT3A, MLH1, BRCA1, LZTR1, GNAS, MYD88, ATM, APC, TSC2, NFKBIA, RAD51C, PREX2, JAK2, BCL2L2, ERCC4, EP300
